Paper: PMC9489777
Gene lists read by software from the paper's tables and supplementary files (Rummagene). Names were converted to human gene symbols, whatever the organism studied; row order is not kept.

Column: 41419_2022_5243_MOESM9_ESM.xlsx-ST2-Supplementary_Table_2_Differentially_expressed_genes_following_kinesin_family_member_3A_KIF3A_knockdown_in_the_AT_RT_cell_lines_BT_12_and_CHLA_266
Caption: In this study, we examined tumor tissue sections from **1**  Supplementary Tables
Genes (62): ZNF185 SLC25A23 CDC50A CHCHD10 FBLIM1 NEK7 OASL ELL2 EPHA10 C2CD4A ZNF471 B3GLCT ARHGEF9 LYRM1 INKA2 CBFB KIF3A TMOD2 OSGIN1 MTPN CCDC88B TLCD2 IFT88 XAF1 PIGS SCRN1 PALM3 HERC5 ELK3 DIXDC1 SDC3 TAP1 TNNC1 APEH EML1 PKD1L2 SAMD9 TPK1 DENND11 CMTM4 TWSG1 IRF9 TMEM92 DHRS1 PLAGL1 CXCL16 TSPAN1 IFI44 EIF5A2 IFI6 MAP4 ELP4 NSL1 SLC4A8 SERPINE1 SPSB3 PFKFB3 SLC7A11 IFI44L LIPG CERS2 MARCKSL1

Column: 41419_2022_5243_MOESM9_ESM.xlsx-ST3-Supplementary_Table_3_Differentially_expressed_proteins_following_kinesin_family_member_3A_KIF3A_knockdown_in_the_AT_RT_cell_lines_BT_12_and_CHLA_266
Caption: In this study, we examined tumor tissue sections from **1**  Supplementary Tables
Genes (9): OAS3 STAT1 SUPT6H MAP4 TNFRSF10B ISG15 IFIT1 RIGI IFI35

Column: 41419_2022_5243_MOESM9_ESM.xlsx-ST5-Supplementary_Table_5_Upstream_regulators_controlled_by_kinesin_family_member_3A_KIF3A_knockdown_at_the_transcriptome_level
Caption: In this study, we examined tumor tissue sections from **1**  Supplementary Tables
Genes (10): SREBF1 LEP MFSD2A SREBF2 POR ATP7B SH3TC2 NCOA2 SCAP INSIG1

Column: 41419_2022_5243_MOESM9_ESM.xlsx-ST7-Supplementary_Table_7_Upstream_regulators_controlled_by_kinesin_family_member_3A_KIF3A_knockdown_at_the_proteome_level
Caption: In this study, we examined tumor tissue sections from **1**  Supplementary Tables
Genes (25): IFNB1 MAVS TNFSF10 IFNA2 TLR7 PML TNF IFNL1 TLR9 IRF1 ACKR2 BTK MAPK1 IFNG EIF2AK2 IRF7 IRF3 TRIM24 STAT1 TGM2 PRL MYC SOCS1 IRF5 IL4

Column: 41419_2022_5243_MOESM9_ESM.xlsx-ST8-Unnamed_3
Caption: In this study, we examined tumor tissue sections from **1**  Supplementary Tables
Genes (57): CARMIL1 DNAAF5 IFT20 FXR1 ARL3 KIF7 CC2D2B IFT46 CEP131 BBS4 DNALI1 BBS1 DYNC2H1 IFT56 CPEB3 CEP135 WDR35 WDR19 OSCP1 DNAI2 CEP290 IFT172 IFT122 CCDC63 CBY1 CFAP97 KIF3A CCDC28A CEP89 DNAAF11 IFT80 TMEM67 BBS5 STK36 IFT57 CFAP36 TMEM216 IFT70A CPAP ARL6 FBF1 IFT88 IFT43 IFT140 RSPH1 KIFAP3 IFT52 TTC8 EFHC2 BBS9 PLK4 ZMYND10 CCDC39 TMEM138 ODAD3 VDAC1 IFT54
